Source: Rummagene, which extracts columns of genes from supplementary tables. Genes are given as human symbols even where the study used another organism, and not in the table's order.

Genes (18): ADGRV1, ANK2, APC, COL11A1, DNAH10, DNAH11, DNAH3, DNAH5, DNAH7, DNAH8, DSCAM, DST, FAT3, FAT4, FBN2, FLG, MUC16, MUC17
Column: PHY2-4-e13045.nxml--Gene_set
Caption: coding regions, for analysis of mutation occurrence between nonsmoker and smoker categories, were established: (**1**)  HUGO symbols for the CPCR, oncoprotein, and tumor suppressor protein gene sets (detailed in the SOM file labeled, “SOM Table 1, source file”)KISS1RKLF6LATS2LIMD1MAP2K4MED23PBRM1PEBP1PPAPDC1BPRDM2PTENRB1RECKSMAD4SMAD7SMARCB1SP100TFPI2TMPRSS11ATXNIPVHLWWOX

Genes (17): MUC4, NEB, NEFH, NF1, PCDH15, PCDHAC2, PCDHGC5, PCLO, PKHD1, PLEC, RELN, SPTA1, SPTAN1, SYNE1, SYNE2, TTN, XIRP2
Column: PHY2-4-e13045.nxml--Unnamed_1

Genes (16): ACVR1, ALK, ARAF, BRAF, CTNNB1, EGFR, FGFR2, FLT3, FRK, HRAS, JAK2, KRAS, MTOR, NRAS, PRKACA, RAF1
Column: PHY2-4-e13045.nxml--Unnamed_2

Genes (22): AKAP12, AXIN1, BMP2, BMPR1B, BMPR2, BRCA1, BRCA2, BRMS1, CASZ1, CDKN2A, CHD5, CHEK2, CTCF, DLC1, DOK2, FLCN, FOXP3, GPR68, ING1, ING4, INPP4B, KISS1
Column: PHY2-4-e13045.nxml--Unnamed_3

Genes (22): KISS1R, KLF6, LATS2, LIMD1, MAP2K4, MED23, PBRM1, PEBP1, PLPP5, PRDM2, PTEN, RB1, RECK, SMAD4, SMAD7, SMARCB1, SP100, TFPI2, TMPRSS11A, TXNIP, VHL, WWOX
Column: PHY2-4-e13045.nxml--Unnamed_4

Paper: PMC5210378
